Source: Rummagene, which extracts columns of genes from supplementary tables. Genes are given as human symbols even where the study used another organism, and not in the table's order.

Genes (146): ABCA4, ABHD12, ADAM9, AHI1, AIPL1, ALMS1, ARL13B, ARL6, ARMC9, ARSG, B9D1, B9D2, BBIP1, BBS1, BBS10, BBS12, BBS2, BBS4, BBS5, BBS7, BBS9, BEST1, CABP4, CACNA1F, CACNA2D4, CC2D2A, CDH23, CDHR1, CEP104, CEP120, CEP164, CEP19, CEP250, CEP290, CEP41, CEP78, CERKL, CIB2, CLRN1, CNGA1, CNGA3, CNGB1, CNGB3, CPE, CRB1, CSPP1, CYP4V2, DHDDS, ELOVL4, ESPN, EYS, FAM161A, FSCN2, GNAT2, GRK1, GRM6, GUCA1B, GUCY2D, HARS1, IDH3B, IFT172, IFT27, IMPDH1, IMPG2, INPP5E, IQCB1, KATNIP, KCNV2, KIAA0586, KIAA0753, KIF7, KLHL7, LCA5, LRIT3, LZTFL1, MAK, MERTK, MFRP, MKKS, MKS1, MYO7A, NPHP1, NPHP3, NR2E3, OFD1, OPA1, OPA3, OTX2, PCARE, PCDH15, PDE6B, PDE6C, PDE6D, PDE6G, PDE6H, PDZD7, PEX1, PEX6, PHYH, PITPNM3, PNPLA6, PRCD, PROM1, PRPF31, PRPH2, PRPS1, RAX2, RDH5, RIMS1, ROM1, RP1, RP1L1, RP9, RPE65, RPGRIP1, RPGRIP1L, SAG, SCAPER, SDCCAG8, SEMA4A, SLC24A1, SNRNP200, SPATA7, TCTN1, TCTN2, TCTN3, TMEM107, TMEM138, TMEM216, TMEM231, TMEM237, TMEM67, TOPORS, TRIM32, TRPM1, TTC21B, TTC8, TUBB4B, TULP1, UNC119, USH1C, USH1G, USH2A, WDPCP, WHRN, ZNF423
Column: supplementary_data_april7_ddaf058.docx-1-Gene_symbol

Paper: PMC12199350
